Gene lists read by software from the paper's tables and supplementary files (Rummagene). Names were converted to human gene symbols, whatever the organism studied; row order is not kept.

Genes (11): ARG1, MAF, MRC1, HK2, CD68, GAPDH, FLG2, CD163, LDHA, NEDD4L, CCL3
Column: Data_Sheet_2.DOCX-0-Gene
Caption: gene expression normalization, respectively. The primers used in this study could be found in **Supplementary Tables 1**  Click here for additional data file

Genes (7): LDHA, TSG101, SETD2, HK2, GAPDH, NEDD4L, CD63
Column: Data_Sheet_2.DOCX-2-Primary_antibody
Caption: gene expression normalization, respectively. The primers used in this study could be found in **Supplementary Tables 1**  Click here for additional data file

Paper: PMC7969980
